Paper: PMC5450117 (part 2 of 2)
Source: Rummagene, which extracts columns of genes from supplementary tables. Genes are given as human symbols even where the study used another organism, and not in the table's order.

Column: 13148_2017_356_MOESM1_ESM.xls-S3A-Table_S3A_List_of_probes_hypermethylated_in_unmutated_in_comparison_to_mutated_CLL
Genes (44): PGAP1, HDAC4, DLG1, POLR3E, PLXNB2, RTKN, PARP11, HASPIN, GRIN1, TMEM45A, PDHB, CPEB1, UTP6, TRIM71, CHAD, DMRT3, SOCS3, CDK5R1, LAP3, CCDC40, SLC45A1, CSNK1D, KCNK12, DPH1, RPL39L, DEF8, GSTO1, MECOM, RAB34, ASIC1, RNF157, HMSD, MAPRE2, ECT2, GADD45B, DNM1L, MCM10, TNR, FN3K, SWAP70, COL23A1, ZCCHC14, TGIF1, GNG7

Column: 13148_2017_356_MOESM1_ESM.xls-S3B-Table_S3B_List_of_probes_hypomethylated_in_unmutated_CLL_in_comparison_to_mutated_CLL
Genes (1279): FOXA1, TRIM15, ADM, CLVS2, OLIG2, DLX2, SIX2, SNTG1, NFATC2, ERBB4, CLTC, TMEM17, ZNF766, CBLN4, SSU72, COL2A1, DLX3, BAHCC1, KCND3, PPP1R13B, CYYR1, EWSR1, MNX1, KCNC3, SLC32A1, GPR149, ZNRF1, LMAN2, RBM17, HOXA2, PRMT2, AJUBA, DPYSL5, GRB7, VCAN, NEUROD2, AVP, BRIP1, LMF1, SCIN, H2BC15, MEGF10, CNOT10, GSX2, COL5A1, RNF220, RTL6, SPTBN1, HMX2, TXNRD1, NR2F2, KLHDC8A, SHH, WDR1, EVX2, DGKE, SHC4, HOXC4, VCL, GOLM1, DIRAS1, COL13A1, MEOX2, RAP1GAP2, EIF3A, AADAT, LRATD2, LAMTOR2, COX16, PKM, ULBP2, EEF1AKMT3, MT1A, TBC1D2, ID2, SLC27A1, CEBPA, MPHOSPH10, ZNF154, RARB, GPR180, CDH3, CRY1, CPAP, EFNA5, GIPC2, PCDH1, ABCG4, SSTR1, GULP1, ATF5, NLRP14, CCNA1, SSH3, KCNK1, TEAD4, ZFPM2, H2BC26, CCDC9, PRH1, SMC3, ZNF606, PLEKHF2, HS3ST3B1, B4GALNT3, SNRPD1, NTRK2, POLD1, WNT3A, AFF3, ASIC4, DKKL1, OTUD7B, TLX1, PCDH10, RBM24, ZDBF2, TBC1D16, SKOR1, DNAJC14, SELENOT, CBLN2, LHX2, NOG, COL4A2, FSTL4, SIX3, EOMES, DLC1, PTPN21, TSHZ3, ANKRD27, NLGN1, PAX9, NRF1, PTPRT, PAPOLA, SPA17, GNMT, CCDC66, SGCB, DPYSL2, UACA, HS3ST1, DSCAM, HDHD2, ESRP2, ZNF480, HS1BP3, OSR1, PANX2, ENTPD3, CHST8, GATA6, RETREG1, PLCB3, ADAMTS5, FRMD4B, GJD2, KIAA1614, GBX2, KCP, RAB31, HLA-G, CBX8, ZNF560, PCGF2, UTF1, AP3M2, BCL11A, PCDHB2, B4GALT1, PYM1, GMPR, RIMKLB, PAX1, NALF1, SEMA6A, NOTCH1, ELL, CDCP1, ZNF667, TRPC1, UBA52, PRDM6, VPS13A, ATXN7L1, ERRFI1, WWOX, WNT5B, GJB6, BMPR2, MAN2A1, NSA2, CKM, BTBD17, PDGFB, N4BP2, PDF, SCRT1, COL9A1, ADAMTS14, CNTNAP2, CAMTA1, HOXD4, PPP2R2C, TXNDC9, DUSP16, INA, COL15A1, RHOU, SLC6A5, GMIP, MAST4, PIGK, CD8A, PXDN, PIGF, CYP2E1, AHRR, SPATC1, H4C13, GLCE, USP28, ZCCHC3, UAP1, KCNH1, WNT2, BLTP3A, PHLDA1, SPG7, TNRC18, EYA2, EDEM2, MFSD2A, NRARP, MTERF1, SLC35A1, ZEB1, VAX2, SLC16A1, RUNX1T1, HES3, PHACTR2, NEUROG2, TMEFF2, ICA1, HAP1, PCSK2, CMPK2, TCEA2, ABO, RSBN1, NPFFR2, IRX1, HOXA7, NIPAL1, ZNF470, FLT1, SLC30A9, LY6G5C, ULBP1, GSTM3, UQCR10, SCRT2, ADAMTS10, IRX5, INSRR, CACNA1C, ESRP1, ALX4, NR2C1, TNS2, SYT6, NR5A2, PTPN2, CUX1, LHX8, TRIM40, RAB6A, SH3BP5L, PCSK9, ZNF764, VSX2, NFIX, KCTD15, KIAA1143, TBX2, APPL1, SOWAHC, BCL2L13, CYP26B1, DLX5, SOX2, CHRNB2, KITLG, BCL11B, ATP2A2, NGFR, GOLGA4, TLX3, NKX3-2, VGF, ACOXL, DISP3, TBX4, CHRM2, RAPGEFL1, INTS2, TNNI3K, ANKRD11, PVALB, HOXC5, H4C12, ZNF578, WSCD1, ZNF266, DUSP29, TANC1, RSPO1, PHF2, EFCC1, PCBP1, WASF2, CRMP1, SH3BGRL2, SLC30A3, SIX6, HOXB2, BCR, PITPNM3, SOCS2, SPRY1, SCARF2, RFX4, PLD5, LRRTM1, PPP1R15B, TRIM36, SOX7, ARHGEF12, SFMBT2, LRRC2, TMEM91, ZNF112, JUP, ITGA3, ABCG1, LRPPRC, WNT11, FOXD2, PLCL1, BARX2, SAP18, LBX1, IRX4, HAND1, CDK4, EDEM3, COL18A1, PHACTR1, HNF1B, COLGALT2, TENT5A, CDH23, MEST, ZNF462, COLEC12, ADRB3, SORCS3, HOXB8, ST3GAL1, DTL, OLFM2, DDAH1, GAD2, CHFR, ARB2A, NHERF1, RBPMS, HMGCS1, ACTA1, PAPLN, CD2BP2, ESYT3, GPHRA, KDM5B, KIF19, CHPT1, RIC1, MREG, ST3GAL6, FJX1, GFRA2, TSLP, PNLDC1, UNC5C, GDF7, OLFM1, IRS1, PACRGL, PER1, SHB, GPR19, NUDCD3, CNPY3, ZIC5, CIDEA, B9D1, MRPL35, FADS2, FGF5, STXBP6, ETHE1, CD248, MT1M, CEP85, VWC2, HOXB3, ATG9B, VSTM2L, ZIC2, BSX, EBF2, LPAR3, SNF8, ZNF727, RPS6KA2, DLX6, UNCX, RRBP1, CXCL14, ZFAND6, QTMAN, RIC8B, FGF17, EMX2, CHMP2B, HSPA4, BAZ1B, WDSUB1, ZNF616, SGPP1, SLC25A36, HLX, GSC, IGSF9B, MLXIP, SLC7A10, SFSWAP, KLF11, TCAF1, PARP3, NRIP3, GPRIN1, CDR2L, PLAG1, RASSF10, BMAL1, CCDC14, CERS6, NUP214, HOXD3, HCRTR2, PLK2, TAFA2, TMEM26, CACNA1H, SASH1, SHC3, NFIL3, HOXC8, TRPS1, PRPSAP1, SIX1, LMX1B, FEZF2, DPYSL3, H2AC14, OTP, SHISAL2A, LRP6, GPHN, TMPRSS2, HAND2, DBNDD2, WDR20, KCNH7, TRAPPC3, CDKN2D, PTGFRN, SLC35D2, FOXL1, FGD5, TNPO3, GATAD2B, FAM110A, CYP26A1, CLMP, TLX2, FOXK2, MED13L, FOXG1, SIM2, JAG1, ARRB1, SCLY, ARID1B, RAB6B, CYP46A1, SATB2, FAM117B, BDNF, MEIS2, RDH13, CPT1C, SPON1, GABRB1, KCNC2, TRPM8, RASL10A, FGF12, EXPH5, DUOXA2, LZTFL1, CDX2, ZNF180, FOXB2, RPP25, DCC, BHLHE23, COMP, USP48, FKBP9, TTC7A, CD59, PTPRA, PEBP4, SSBP4, HTRA1, DNASE2, ATOH1, SOX13, NR2F1, ZNF33B, STK11, MARK3, NBEA, SLC25A21, PROP1, ZNF592, FOXQ1, IAH1, MAP6, HOXC12, GLI3, HSD17B7, STAG1, CBX4, GRP, CENPV, CLDN11, ZNF804B, LHX5, H4C14, KREMEN1, SLC26A4, ZNF174, AGBL5, POM121L2, HMG20B, PTX3, CUL1, COL20A1, CAVIN3, CD14, FOXL2, IFFO2, NELFA, PLPP7, HOXD9, ABCB6, GNA14, ICAM5, GRID1, BHLHE40, OS9, PGAP3, ONECUT3, UNC79, HOXA6, ENOSF1, IGFBP2, EPB41L3, TCF15, FRMD8, HTRA4, ARRDC4, RFX1, CDKN2A, KDM8, ZNF343, LUC7L2, RHOBTB1, ZC3H7B, SATB1, THAP11, SNX24, PLXNA2, AZI2, MOS, SOX5, DNAJC8, SLFN5, PPCS, TRIM7, KCNG1, CYP1B1, HES7, CYP26C1, DAAM1, ERF, DGKG, ZNF771, WHRN, HCN2, FOLH1, SNIP1, NEUROG1, PHF14, UPF3A, ANTXR1, DCHS2, ZNF516, BTBD8, RETREG2, GRM1, PNPLA8, UNC5B, RHCG, SLC1A1, DENND2C, NFATC1, FADS1, NPAS3, SLC24A4, SDK1, POU3F2, MAP7, PRIMA1, KCNIP3, NCR3LG1, CNDP2, TMEM64, NUDT16, PTGR1, DPF1, CCN2, NAB2, ZNF385D, SRMS, EDC3, ZFYVE27, TLCD4, NRP1, NOL4, CDK6, CDH8, LAYN, ANK1, SSBP3, SDC2, NPY, ETV3, LHFPL2, PRG2, CITED4, TIGD1, DKK1, SRP72, FGFR2, ELOVL7, IRX3, ALCAM, GUCY1A2, NTNG2, RAB3A, OTX2, WDR86, GNG13, STK11IP, EPB41L2, IFI6, HEY2, TBC1D8, LRP12, POU3F3, RAX, PCSK1, ZIC4, TMEM132E, KLF15, EMILIN2, ZIK1, LRRC1, SOX17, NCALD, CA12, EIF2A, MCEE, CNKSR3, RASGRF1, PRDM11, ITPRID2, PITX1, CDH15, ST8SIA1, VRK1, SNTB1, CAB39, SLC30A5, EIF4E, PAWR, ATCAY, PDIA6, ZNF668, IGF1R, CFAP44, KIAA2013, SFRP4, ISL2, DHX15, SMAD5, TFEB, KCNJ5, FOXD3, DYNLT5, NKX2-3, FEZF1, EN1, THBS1, LRRC3B, FGF18, ONECUT1, NTN1, FOXI2, RBFOX3, DMRTA2, JUN, ARNT2, OLIG3, TBX15, ZNF334, WNT6, B3GAT2, SFRP2, DPY19L1, NVL, CALCA, GALNT16, VASP, MUCL3, SLC30A1, HS3ST4, ABCC9, PAX6, HNRNPUL2, SNAPC2, SLIT2, SOX21, TCF21, PPFIA2, DENR, FGF14, MECOM, NCOR2, DIP2C, ERBB3, RBP1, LHX9, COQ7, SCN5A, ZNF496, PRTG, STC2, ARHGAP44, TUBB3, ZNF471, CHRNB1, PPM1D, CYTH3, HRH2, SLC22A23, DBH, MFAP3L, BIN1, EBNA1BP2, DMRT1, CD74, WWTR1, RARA, PGR, MLLT3, NPR3, DPP10, BAZ2B, PRSS16, POU4F1, FAM120B, PDE4DIP, CDC20B, PCDH7, NEK7, H2AC15, PRDM16, TRIM67, GRIK3, ASAP3, CHST3, BICC1, PITX2, EMX1, VGLL2, ZNF285, NYNRIN, TPM4, SYNPR, ADAMTS9, GCC1, PNMA8B, SNX3, PDX1, PTHLH, DRC2, FBXL18, PGLS, PLCB2, SNX16, OXTR, COL6A1, PAX2, ARL1, SIM1, DGKD, FNDC1, CLIP3, ZBTB16, NNAT, ZFHX4, SPAG7, FZD7, FHOD3, IGF2BP2, EGR3, MEN1, SP8, PSMD13, SETD6, TBKBP1, KCNJ2, SPRY2, H1-2, TAL1, PHB1, SCNN1A, BAIAP2, FGF19, SMARCD3, LIN28A, FOXD4, BCL2L11, OR6S1, B3GNT2, ZNF208, NRG2, RSPO2, PRDM14, NR2E1, KCNIP2, HAS3, NKX6-1, APBB2, TLL1, LUC7L, INSM1, PHF21B, MDFIC, SH3BP4, ZNF304, DNAJA4, HIVEP1, KLHL21, CCL21, ANKRD13B, LAMB1, CADM3, FOXC1, ZDHHC1, HOXB5, SEMA4C, HOXB13, FLRT2, PKDCC, CASZ1, MYOCD, ALX3, IHH, PFKP, MICAL2, PDGFRA, RPL19, ACADL, AJAP1, TIMM10B, SMAD7, ARF4, VIPR2, FGF9, GPRC5C, GATA4, MYLK, KCNH2, MEIS1, ART5, SDCCAG8, EGFLAM, WT1, LYSMD4, RAB11A, LIMCH1, BARHL2, ABHD8, PRICKLE1, TLR5, VMO1, STOX2, UBAP2, TUBB2B, NSG1, GBX1, TBX5, ELOC, DLX4, PCDH20, PLXNA4, PDPN, NECTIN1, CRCT1, NKX2-2, QTGAL, HELT, ABTB3, TXNL4A, CHRND, SLC4A11, VPS13B, SCGN, EBF3, FBN1, NEUROG3, TBXT, LTK, SLC25A1, HYKK, ZSCAN30, FOXE1, ATRNL1, ARSJ, SEMA5A, KLHL11, TDRD6, STX2, MYO5B, ABCD3, HEY1, PRIMPOL, VIPR1, MYH10, EPAS1, GLTPD2, FAM184A, RCAN1, HSF4, NOVA1, COL14A1, KIF26B, ZFP36L2, RBSN, VSX1, PAOX, CEMIP, TBX18, HECW1, NUCKS1, LCLAT1, ACTC1, CELF2, EN2, FLI1, HOXC11, GP5, ASTN1, RASGRF2, ERP29, CDCA5, BOLL, NAA60, NKX2-8, RADIL, BCAN, ISL1, PNPLA6, SDC1, PDK4, CCNJL, CLIC6, AFAP1L2, LHX6, ADAMTS1, CAV1, SPSB4, SH3PXD2A, EFNA3, ZNF677, DCPS, EPHB3, USP30, SYPL2, TMEM200B, GRM8, CNIH1, RNF19B, FAT1, BZW1, ACSS3, PTGDR, DUSP10, NINL, SRF, TEX2, MICAL1, SLITRK3, TAC1, OCA2, CDH7, SLC38A9, ZNF483, ROR2, KAZALD1, ZNF703, CLPTM1, DFFB, PMP22, LGALS7, SLC25A46, PRKG1, P3H2, NR1D2, ROPN1B, BHLHE22, GADD45A, FBXO39, ZNF236, ERC1, IVNS1ABP, TBX20, KLHL35, HOXA10, PLEKHB1, CYP2A7, CLDN1, BARHL1, FOXD1, SMAD3, BARX1, TUBB6, RASSF1, CREBBP, AP2M1, NAGS, ZNF596, MSI2, SHANK2, FOSB, ESRRB, SCN8A, DSP, QTRT1, IRX6, H4C11, MMP14, WLS, WNK4, TFAP2A, C2CD4C, TNFRSF10B, MYF6, MKX, NUDC, PAX7, LIN28B, SLC30A6, SPNS1, RUNDC3B, TBC1D31, MARVELD2, KATNB1, PPM1L, B3GAT1, VENTX, PAPPA, KCNA1, HOXB6, SLC38A10, NXPH1, NPBWR1, STMN1, SNAP91, FBXO27, KLHL9, SMAD9, POU4F3, MGAT5B, LAPTM4A, HOXC13, SOX1, LMO3, SALL4, PLD1, ZFP28, CNTFR, CDK5R2, GALNT10, LRFN5, ALKAL2, PCDHB1, SOX9, RGS2, PRDM8, GAD1, ACVR2A, NDRG1, DMRT2, CENPT, NXPH4, MMP17, ZNF280B, SLITRK1, GRIN2A, CLDN9, IER2, BAD, AUTS2, LRFN2, EXTL1, COXFA4L2, THADA, OVOL2, LHX1, BTG4, LHX4, TTLL6, HP1BP3, BEAN1, LRRN1, RPIA, ZNF747, H2BC13, SRSF1, GNAL, CREB5, CYB5R1, PPP1R14B, DUSP23, MTARC2, CCDC8, FGF3, TENM4, OBSCN, RBFOX1, HYDIN, FNBP1, MICU2, SPTLC1, NRN1, OTX1, H2AC13, GALR2, HRK, INPP4B, FRMD5, SLC22A3, TROAP, KIF5A, ABCC3, GATA2, PIGT, PCDHGB4, DNAJC27, CTNNA2, NFIB, ETNK2, PRKCZ, ABCG2, CNIH3, N4BP3, LRAT, FSIP1, GLIS3, TFAP2C, NADSYN1, CASP8AP2, MOCOS, SLC19A2, MLPH, BRINP2, GET1, KLHDC3, PPM1H, APOE, SGCZ, PPP1R1A, GALNT13, BBS7, DTX1, PTPN14, ASCL1, BMP4, BRMS1L, CKMT2, PRDM12, ST6GALNAC3, EPHA5, EDNRB, ISG15, THNSL1, ANP32A, NETO1, HPCAL1, CSMD1, FAM47E, MAFA, HBM, YAP1, NPAS2, ZBTB32, TNRC6B, WNT9B, SAMD11, SRCAP, ANGEL1, ALS2, KLF4, CBLN1, DDIT4L, PTPRN2, RGS20, NDRG4, MEGF8, NID2, TMEM196, ISLR2, HOXB4, SLC12A7, TBX3, REEP1, ADRA1A, RBPMS2, RUSC1, SHOX2, GPRC5B, PALLD, SLC25A40, TIA1, CALCB, EYA4, LMX1A, VAX1, CHRM1

Column: 13148_2017_356_MOESM1_ESM.xls-S4-Table_S4_List_of_genes_having_negative_correlation_for_methylation_and_gene_expression_in_CLL_as_compared_to_normal_19_cells
Genes (283): PLEKHF1, KRIT1, SCAMP5, RHPN1, HNRNPA2B1, NRSN2, CABLES1, SLCO4A1, RFTN1, ETV7, CACNB2, EAF2, ETNK2, CDK6, PODXL, FAM43A, QPCTL, ACTG1, PTTG1, ITGA4, LARGE1, RNGTT, STRN, ZNF608, CLEC11A, TIMM17A, USP13, AFF3, KCNK12, LYPD1, HIP1R, HCK, SFMBT1, DEPDC1, FAM169A, CELSR1, ACVR1C, CC2D1B, GGH, NOP56, UBE2E2, AGFG1, CHRM4, EHMT1, LAP3, ISOC2, JAM3, CEP55, CAND2, TTK, TNFAIP8, TMEM167A, CBX8, CACNA1E, CCL28, ZFYVE28, SGTB, PAQR9, HMGB2, GTSE1, BTNL9, SMUG1, GLIPR1L2, AXIN2, IL6ST, LRRC32, SNTG2, HSPD1, ATP5MC3, BCL2, STT3A, DNAAF10, TOX, KIFC1, KCTD3, FNBP1L, KCNMA1, NETO1, CNPY2, AIRE, ABR, PCNA, TPP2, RUNX2, TMED10, PHYHD1, DOCK10, MFAP3L, BHLHE41, HMGN1, TMEM217, JPT1, NUMBL, ADHFE1, S1PR3, VDR, BSX, SMC4, CDCA2, ESRRA, NR6A1, LRRFIP1, PRDM16, SMARCE1, STAMBPL1, MARCKS, LRRN1, ESR2, BFSP1, ADRB2, NDUFB8, SON, APOLD1, KIF27, NXPH4, DPF3, MMD, COCH, MDGA1, ARHGAP22, H3C15, TRIM7, XPA, MLH3, SHISA3, GLI1, ZDHHC22, MAD2L1, SLF2, PDE4D, TRIP10, KIF11, EBF1, GABARAPL1, BID, GRK5, DSE, PAG1, CR1L, RASL11A, SNX18, DAAM1, CALR, RUMY1, CRTC3, ELL2, CCDC88B, CTNNAL1, MAFB, NFATC2, PKN2, ESAM, SLC31A1, PLD5, RAB37, UTP11, RECQL4, SOX4, FAM78B, ODAD3, ALG14, MYC, FKBP2, OAT, UFD1, TSC22D1, NT5E, MEIS1, ALKAL2, PLEKHH3, JUP, FZD7, LIMCH1, PARD3, ERO1A, RRM2, TTLL8, LANCL1, ZNF618, DENND3, ZFPM1, CENPM, PLK1, STK17B, AHR, CDC25C, CFAP57, STXBP5, PIP5K1B, N4BP2, COL27A1, NCOA4, H1-3, ZNF215, STXBP6, MON2, SAP30, NAV2, DCBLD2, TPM2, HOXB6, FOXD1, FGF9, KIF5C, PNMA2, PSAT1, INSR, SIK1, LAMC1, TCF7L1, ID4, INHBA, KDM4C, MRC2, TLX2, MSC, MTHFD1, HMGCS1, TUBB6, PPA1, RLN2, ERAP1, ROR1, AIDA, TRERF1, SPRY1, MKI67, PTCH1, SYNE2, CCNE2, PLAAT1, TET2, PAX2, PITX1, SOX7, PMEPA1, MYH11, LMO7, PTPRN2, HS3ST3B1, KCNA2, ALG2, SIX1, TOX2, AAK1, E2F8, TERT, CKAP4, PDE5A, SIPA1, STAB1, CYTH3, LBR, NEK2, REXO2, NUDT7, FLT1, IGFBP3, BMPR2, CCT3, MYO1B, KCTD12, TAL1, SLC8A3, SLC24A3, FLI1, TTC13, SLC38A10, EPHA4, EPHA10, PDGFA, FSCN1, GPHN, RAPGEF1, CAV1, ARFGAP3, FRZB, DNAJC1, TNRC18, SLC16A14, CCNA2, OXTR, RFK

Column: 13148_2017_356_MOESM1_ESM.xls-S5-Table_S5_List_of_genes_having_negative_correlation_for_methylation_and_gene_expression_in_unmutated_CLL_as_compared_to_mutated_CLL
Genes (83): KIAA1143, PFKP, FRMD5, LAYN, FBXO27, KREMEN1, PNPLA8, NINL, FLT1, VGF, SPRY2, FGFR2, HIVEP1, ADM, PAX9, PRDM16, MAP6, RGS2, BTBD8, DIP2C, PHF14, ABCG1, SLC22A23, PDPN, GRB7, SSH3, DGKG, KCNJ2, NAB2, CRY1, RASGRF1, COL9A1, SCN8A, SNX16, ZNF483, RARB, ZNF470, APBB2, PHACTR2, WHRN, MSI2, DSCAM, SGPP1, FKBP9, LRRN1, BMPR2, N4BP2, AFF3, H4C12, PLD5, KLHL35, FOSB, BSX, CCDC14, VIPR1, CD8A, INPP4B, EPHB3, HP1BP3, ATF5, KCNC3, KCNH2, CDKN2A, TRPS1, MYF6, EXPH5, DGKE, ZNF677, ETNK2, PLD1, RAB34, ZNF727, RIC8B, ZNF471, SEMA5A, GRIK3, OTX1, HBM, TAFA2, PALLD, LIMCH1, CACNA1C, LMF1

Column: 13148_2017_Article_356.nxml--Unnamed_1
Caption: Treatment naive early stage (Rai 0-II) CLL patients (n = **1**)  Clinical and laboratory characteristics of the CLL patients evaluated using methylation and gene expression arraysSample IDS1S2S3S4S5S6S7S8S9S10S11S12S13S14S15S16S17S18S19S20S21S22S23S24S25S26
Genes (14): RPS26, RPS13, RPS24, RPS23, RPS17, RPS21, RPS5, RPS15, RPS16, RPS25, RPS18, RPS19, RPS20, PSMD1
